Gene lists read by software from the paper's tables and supplementary files (Rummagene). Names were converted to human gene symbols, whatever the organism studied; row order is not kept.

Genes (5): AQP3 FOS GAPDH PDGFB SNAI1
Column: 12958_2021_Article_726.nxml--Primer
Caption: by Primer-BLAST (NCBI). The primer sequences and PCR product sizes were detailed in Table **1**  The Primer sequences and the product size of target and control genesAQP3PDGFBFOSSNAIL1GAPDH

Paper: PMC8006384
